Gene lists read by software from the paper's tables and supplementary files (Rummagene). Names were converted to human gene symbols, whatever the organism studied; row order is not kept.

Genes (5): CSF2, IL10, IL13, IL4, IL6
Column: JEV2-10-12084-s001.docx-1-Unnamed_0
Caption: not detected when monocytes were analyzed after lysing whole blood (Figure 1d,e and Figure **S1**)  Supporting Information  Click here for additional data file

Paper: PMC8077084
